Source: Rummagene, which extracts columns of genes from supplementary tables. Genes are given as human symbols even where the study used another organism, and not in the table's order.

Genes (768): CYBA, RRM2, SYT2, ANGPT4, OTUD7B, CYP4A11, SOCS3, HLA-B, COL10A1, MAZ, OSTM1, SYPL1, FGF5, TCN2, SELENOT, UBE2D2, LITAF, LPXN, SUMO1, DUSP7, CD3E, GNL3L, POU6F1, SRGN, EIF2B5, IER5, PDPN, SERINC3, PTPRT, CD180, CA6, EDA2R, CA8, DCP2, COPS8, COCH, APBB2, EPB41, ENTPD1, CAMK2A, CRK, SLC39A9, CREB1, EDN3, COL4A2, ATRNL1, SCN2B, GIMAP6, FTCD, LYZ, CXCL10, POU2AF1, OTULINL, CCL19, TEF, HSP90AA1, AP2M1, TUBGCP2, ANK1, COLEC12, MPL, KCNJ3, GTPBP10, CD46, MTMR10, SLCO5A1, ELAVL1, CLEC4E, HECW1, SLC39A14, ARRB2, CYSLTR2, DYRK1A, COL5A2, STX4, MDM2, PDPR, ERN1, FPR1, HAT1, PDLIM3, PSME3, PPP1R16B, PIWIL2, NONO, ITGAL, SERPINB3, CD59, STK38, RXRB, SPTLC1, DCAF4, CCT7, CTRC, AFF4, EP300, PPIF, SLC28A1, AURKB, KCNN1, SAMD4B, LHFPL2, PDIA6, BTBD7, GGA3, EVI2A, PDLIM5, ATXN7L1, CCL1, THBS1, PLAU, EIF4E, LHX5, CNIH1, ACKR5, XBP1, BTRC, FOLR1, PTEN, PLEKHO2, RBM22, NR2F2, VN1R1, CHSY1, CASK, CASP10, CCT4, CDK6, MMP2, ACTR2, MCFD2, KLHL11, SPIB, RBBP9, CMPK1, PSMD7, BSN, TRIM25, S100A11, CFHR5, ADM2, SACS, HAND1, CAPZA2, ASGR2, ATG10, PEX5L, LIMD1, RNASEH2B, PCMT1, CRISPLD2, SSPN, EML4, BCL6, SOCS7, GNB1, SPN, PGK1, PRKCE, LIMK1, IKBKG, CAV1, ZBTB7B, PKNOX2, HNRNPM, AAK1, CAB39, CDK1, IFNB1, EDEM3, SHC1, CYBB, TENT5C, LAMP2, VPS53, PTP4A2, CALU, NTRK3, CDKN1B, C3, TTC21B, PRKCB, PSMB9, PON1, CAMKV, NCOR2, VPS50, PIK3R4, MCTS1, ITGBL1, CALCOCO2, SVEP1, PXDN, MORF4L1, ADAM9, SMAD6, CEP55, MOBP, ADM, DGKG, C2CD2L, PSMD4, NDST3, GPR157, SP4, LIMA1, ONECUT2, ITGA3, PSMD9, PRC1, FRS2, MRPS16, NR6A1, SLC12A5, MBD2, TMBIM6, LTF, CAPRIN1, TWIST1, RPL23A, PNRC1, C1GALT1C1, COL1A1, PRKAR1A, OXA1L, PSME4, DNAJC9, CD164, SCARB1, RWDD1, ZNF460, CMKLR1, TMED5, LAMC1, HEYL, ATXN2L, CRKL, HSPA13, BAZ1B, TRIM10, ASTN1, TFAP2B, HSPB6, MX2, KCNMB1, NRBF2, MAP3K3, PADI1, BCL2, GAB1, PAIP2B, RAX, HES2, UGP2, TOM1L2, HNRNPF, FJX1, RAI1, SERINC1, RARB, RS1, CDC6, NNMT, RASSF2, OGG1, ABCC6, KLF10, IFNGR1, OPCML, PRPF8, CTSB, EBNA1BP2, PCSK2, HACD3, MYO10, NOLC1, RTN4, COL3A1, GRIN2D, THBS2, SYNCRIP, SLC6A4, MRNIP, RPL36, DISC1, MYO1C, FEZ2, FAS, MYB, KIF13A, TAB2, SEC24D, MEF2C, GABRR2, HLA-A, COL15A1, F2RL1, ACAP2, CARD10, FEN1, PTPRJ, CD28, AASDHPPT, TFAP4, ATP2B1, ADCY6, MAP2K1, FICD, ATP8B1, SLC6A5, CDC20, EVC, SLC19A3, IRF4, TSN, PDE4D, BZW1, CCL5, THRA, TM9SF2, PLPP3, AGFG2, ADRB3, SEC23A, CCND1, LUZP2, SHMT2, PKD2, GFI1, BTNL3, COLEC10, HOXD12, GPR21, PSMA2, IRF1, SLC25A46, CHUK, MSL2, CAPN6, CLIC4, TOMM20, LLPH, CENPN, ATP13A3, ICOSLG, BTN3A3, SCUBE3, SSTR2, ENPP2, MAPKAPK5, LTBP2, HFE, PSMD11, MAP3K12, LEPROT, TTLL5, FXR1, H2BC15, HHLA1, IKZF2, CD40LG, ATAT1, CD84, AKAP6, CD86, CCDC30, MC2R, CTSS, GRIN2A, CCNB1, ILF2, KPNA1, PHAF1, CLDND1, ZKSCAN3, CDK4, PLEKHO1, OSMR, TPM4, C3orf18, PPP3R1, PAK3, CRTC1, STX7, FNBP1, SAMHD1, BMP8B, KLHL28, CLIC5, BTN3A1, SRP72, PITPNA, DNAJA3, FBLN2, ATP5F1B, PRRG3, RREB1, ESR2, PPIA, HNF4A, TACR2, MBD4, APBA1, PLA2G2D, ATP10D, PDE6A, JAK3, LAPTM4A, LPGAT1, C8orf33, SH3GLB1, PRX, HLA-DRB1, NUP155, APOL6, APOA1, TRPC3, FKBP4, ADA2, P3H1, NFATC3, HSP90AB1, CXCR5, FRMD8, HSPD1, MAP7D1, RNF11, PLEKHA6, PANK2, MTSS2, RNASEH1, ASF1A, FCN2, CD47, EIF4A1, MYO1F, PAFAH1B1, DNPEP, EXT2, MTDH, NCKIPSD, EREG, TMEM59, ACOT9, MED21, KCNN3, GSG1, LILRB1, MED17, F2R, NR3C1, AFF3, NMD3, AQP6, PLA2G7, E2F2, CRISP1, PAK2, UBE2D4, CD3D, FARSA, MAP1B, MATN1, CA5B, HSP90B1, PLEKHA1, CD96, NCKAP1L, GLRX5, GFPT2, CRY2, SYNGR1, GRIK3, PRKN, KLHL3, MAD2L1, POLR3K, SIM2, CAND1, COPA, EIF4G1, TMOD3, IFNAR2, QKI, APP, MSRB2, FAM234B, PBOV1, TRAM1, DCAF16, ERGIC2, SLC24A2, YWHAQ, PLXND1, TRAFD1, ACTB, ARSB, PRLR, ASCC3, TIMM17A, PDGFRB, PTK2, ERBIN, CCN1, PRNP, ADAMTS9, PLEK, ALDOA, GCNT4, AFF1, PUM2, SRPRA, DCTN5, JMJD1C, MSN, GREB1L, SERPINH1, ARHGEF6, MCM3, SEMA6A, CCT3, PTGER4, EXOC5, PFN1, FNDC3B, DUSP1, POLR3G, DPP8, CSF1, CYP4A22, DNAJC28, VDAC1, SRSF1, ZNF154, MAT1A, ARPC1B, WDR55, SLC30A1, TUB, GJD2, SIX3, PIK3R1, B3GALT5, SLC5A7, SLC6A6, FHL2, RIPOR2, FOS, HMX1, PHC3, MCM7, ANXA5, PSMA7, ARL6IP1, CYP1A2, HOXC8, LLGL1, CDC27, CDON, ARPC5, PLA2G5, MS4A4A, ATIC, FSCN1, ATP5F1E, ACSS3, PLSCR1, CD226, ARF1, TNF, IL13, NPTN, MMD, STARD8, IGSF6, CBX3, MAP2K4, LAIR1, PRRX1, FOXK2, ICAM1, ANKRD17, COL1A2, PDE11A, CSNK1A1, KANK1, GRAP2, TYRO3, CTLA4, LRRC59, GNG12, INHBA, ATP2A3, FKBP1A, FAIM2, NRAS, TGFBR2, MTHFR, ITGA5, SRSF2, PDCD10, CCR2, RASSF4, GAS1, EIF4E2, RNF138, LONRF3, RPS15A, DRAM1, AP1G1, CDKL2, KCND3, GP5, CACNB1, CACNB2, KCNB1, JAK1, ASH1L, RBPJ, ACTN1, ADAR, RHOH, GRIN2B, IRAK1, ZNF384, SEMA7A, HMGCR, ARPC2, TCF3, NUDT7, LIMD2, KPNA2, ARCN1, A1CF, GDPD5, AKAP11, RAN, IFI44L, XPO1, ADPRH, CBX2, GNS, PKN2, NPHS1, CYP2C19, IQSEC3, ZNF174, G3BP2, HSPA8, LGMN, DEPP1, FLNA, CD4, MBNL1, CYTIP, MAPK9, IL2RA, SRSF10, INO80D, KLRD1, USP14, MAPK8, PRY, SPARC, GCK, ZBTB40, EZR, TAGLN, DIPK2B, C8A, PSMD1, MSH6, MED13, REEP2, IL5RA, PRKACB, BMP2, CCN2, CANX, LIMS1, PPP3CB, G3BP1, ACSL6, SULT1B1, SIGLEC9, GDF11, FBLN5, SUB1, GULP1, ALOX15, SERPING1, TNFRSF21, PDE4C, FGFR4, CCL16, FUS, DAD1, RFC5, MATR3, B2M, GNAT1, AGMAT, KRAS, OPRM1, CCR5, SHOX, PPIL6, ZBTB44, PARD6B, FOXL1, C1QBP, GTF2H3, AGER, ART4, C6, GLO1, GDE1, TWF1, NXPH3, DNAJC10, SEC24A, HLA-DRA, KCNA5, CNN3, MMADHC, ALPI, SCN8A, NTN1, COL4A1, FN3K, PSMB5, CSDC2, SNTB2, PEA15, SEPTIN4, HSPA4, DPF3, AMOT, SLC4A1, GEMIN8, FBN1, MRPS18B, RAB3D, GREM1, PLXNC1, AKAP5, CBFB, MTR, SIT1, TAOK1, ECHDC1, FKBP14, KALRN, BCL10, IL2RB, SOCS5, IPO5, FZD9, BTN3A2, HLA-C, AR, PNO1, RECK, GABRA1, KLK2, MAPK1, RNF122, LILRB2
Column: oncotarget-08-9525-s002.xls-Sheet1-Table_S1_Interactions_in_IceNet
Caption: (including 190 inflammatory genes, 10 lncRNAs, and 735 mRNAs) and 5415 edges (Figure 1A, **Supplementary Table 1**)

Genes (778): GIMAP6, MMD, TUB, SOCS7, TXNIP, RASSF4, DISC1, RAI1, TBL1XR1, TPBG, MEF2C, PSMD10, SLC46A3, FZD9, ENTPD1, STK25, SNAP23, HHLA1, GNAT1, PON1, MAN1C1, PDLIM3, FRMD8, TMOD3, SRSF2, PDCD10, SEC23A, TP73, NCOR2, SLC39A9, PDE11A, ADRB3, PTPRJ, NUP155, CCT4, CAPZA2, SH2B3, IFNGR1, MCTS1, POLR2E, CYTIP, CDK4, SSPN, OTUD7B, CCDC30, GREM1, PFN1, DCAF4, SLC28A2, G3BP2, TOM1L2, SRSF10, PLEKHO1, PLSCR1, ASH1L, GNG12, SLC6A6, SPIB, CLIC4, GEMIN8, TWF1, ZNF207, SYPL1, CD4, IFNB1, STK38, ESR2, SGCD, PRRX1, TLCD3A, RPS6KA3, TMX4, TCF4, ARSB, TUBB, TOMM20, COL5A2, CDC50A, CSNK1A1, TIMM17A, CCN2, SRPRA, OTUB1, POLR3G, SRSF1, WDR55, IFNG, PSMF1, LEPROT, MAP2K1, XRCC6, PAFAH1B1, PCMT1, FPR1, WIPF1, ZNF208, POU2AF1, C6, RAB31, UBA2, MC2R, RHOH, PTPRT, SRRM2, CYP4A11, CHSY1, MTDH, JCAD, MTMR10, SLC39A14, CCNB1, CDC27, WAPL, CA5B, GCNT4, RREB1, CYSLTR2, TRAM1, HECW1, DNAJC10, RECK, RUNX1, KPNA1, UCP2, SAMD4B, FEN1, AMOT, VCP, PCSK2, TGFBR2, FNBP1, TTLL5, RPS27A, YES1, SLC11A1, LLGL1, PPIL6, MAP3K12, UBE2D3, TLR3, ITGA5, TMEM59, HLA-A, RNF11, HSP90AA1, GABRR2, INHBA, PSME4, KLRD1, SYNCRIP, SHOX, APP, SULT1B1, KPNA2, SNRPB2, PPIF, SYNGR1, ZMAT4, PRPF8, THBS1, CEP55, TM4SF5, CFHR5, TNFRSF9, SEC24A, FGF5, HFE, PKD2, ZNF224, COPS8, ATAT1, SP4, TAB1, TLR2, HNRNPM, TEF, BSN, SNAP29, NCKIPSD, HLA-C, UBA52, WDR1, DNAJA3, PDPN, PSMB2, SEMA6A, FJX1, ILF2, TWIST1, GCK, CRISP1, PLXND1, LLPH, GJD2, AQP6, GULP1, UBE2H, RRM2, CXCR5, ZBTB7B, TAGLN, ONECUT2, MBD4, CREB1, CAMK2A, POU6F1, SLC35E2B, SKAP2, F3, SNAI2, VPS53, MDM2, LIMS1, KCNJ3, TANK, C8A, KCNN3, RBM23, MCM3, PHC3, CDON, GRAP2, RFX3, MTHFR, SIGLEC15, PLEK, RARA, ZBTB44, KALRN, ZNF460, RBPJ, IL2RB, JAK1, RNASEH1, ITK, CAVIN1, PAIP2B, FAS, ATP2B1, SPOCK2, MCM7, KLK2, SEPTIN4, AAK1, MX2, CRY2, CXCL10, SLC6A5, ZNF174, UBE2D2, PRNP, MCFD2, NMD3, DPP8, RIPOR2, MAD2L1, FKBP4, BMP8B, UBE2D4, TMEM123, SRGN, INO80D, FNDC3B, GGA3, COLEC10, FHL2, PIK3R4, MYO1F, WNT5A, RAN, VAMP3, SNTB2, NXPH3, CASP10, GPR20, FGFR4, SLC25A46, MAPK1, PDGFRB, CRTC1, LIMA1, GNS, IKZF2, SEPTIN6, TNFAIP1, OGG1, KIF13A, CSDC2, ZNF22, E2F2, CCL16, TGOLN2, RAP2C, TNIP1, CAV1, B3GALT5, MBNL1, TSR1, YWHAQ, PGK1, GTF2H3, PLAU, TIPRL, LONRF3, MED17, TNFSF4, PSMA2, CD86, SLC30A1, FICD, TMBIM6, SERP1, BMP2, CNN3, FLNA, SCN2B, TYRO3, VPS35, PSMD11, CD19, ATG10, FBLN5, ELK3, HSPA8, ZNF132, PEX5L, MAP2K7, SH3GLB1, ASGR2, GP5, TIMP3, XPO1, FEZ2, CD59, CYP4A22, STX7, LIMK1, PKNOX2, GREB1L, PDLIM5, GPR21, CCN1, TRPC3, PLA2G2D, ZKSCAN3, HMX1, LILRB1, MATN1, ADCY6, FRS2, ECHDC1, CD84, TTPAL, RBFOX2, PRY, MORF4L1, SKP1, BTN3A2, PSMA7, TMED7, FTCD, MAP3K3, PSMD1, PSMD4, MYO1C, SOCS5, SEMA7A, RBMS3, FKBP14, ZNF507, LITAF, VENTX, NTRK3, PTGER4, SLC6A4, RFC5, DGKG, IRF1, SCARB1, NIPBL, TCF3, SIGLEC9, RAP1B, LTBP2, KLHL28, OPCML, SERINC1, SMPD1, EPB41, SLC4A1, HNF4A, SMAD6, YWHAZ, RWDD1, EIF4A1, SUB1, CYP2C19, ZSCAN16, BTN3A3, SCAMP5, NPHS1, IL2RA, LAMP2, TRAT1, RNF122, PRKACB, HMGCR, PRC1, CA6, PRRG3, IFIH1, CSF1, SPAM1, USP15, HOXC8, LAMC1, KCNB1, CD46, SGPP1, MED13, TTC21B, TBK1, JAK3, LAPTM4A, COL3A1, MTSS2, FKBP1A, PARD6B, SELPLG, KLHL11, SERPINB4, RBM22, RS1, TREML2, SPN, CACNB1, NNMT, TRAF5, STIP1, TRPM6, TNFRSF21, RBBP9, FUS, TLR7, PSMB5, OSMR, PROM1, SYT2, NTN1, PADI1, GDPD5, FAIM2, LUZP2, BTRC, LHX5, SCN8A, PLEKHA6, TCN2, PBOV1, KRAS, RASSF2, HSPA13, PDIA4, GABRA1, EIF4E2, F2R, LY6E, SUMO1, ENPP2, CBX2, IGSF6, OSTM1, COL15A1, ADA2, SNX4, QKI, YIPF5, LILRB2, LAIR1, FCN2, MYBPC1, SLC75A1, RNASEH2B, PRKCB, TOR1AIP1, LIMD2, EIF4G1, MMADHC, NRAS, THRA, WSCD2, NXN, MSN, GRIN2A, OPRM1, STX4, TSPYL1, AFF1, ARCN1, ITCH, EML4, FAM234B, PLA2G5, SCUBE3, COL4A2, PRKCE, BZW1, TOB2, SELENOT, HERPUD1, SRC, C2CD2L, VDAC1, PIK3CA, TLR4, TPM4, ADAMTS9, CDKL2, CNIH1, IFIT3, NRBF2, RPS15A, ACKR5, MAP1B, KANK1, PLS3, LIMD1, PSMD7, DNAJC28, MAP2K4, CHUK, C3orf18, GAS1, NR3C1, FN3K, SF3A1, JUN, UGP2, STAU1, WARS1, GTPBP10, SSTR2, MRNIP, POLR3K, ERGIC2, TACR2, KLHL3, ICAM1, MED21, PDE4C, CD40LG, DR1, CD180, PHAF1, SIM1, HLA-E, MOBP, NPTN, PDE4D, TRAF1, IL5RA, P3H1, BTN3A1, RXRB, MSH6, TSN, FXR1, MS4A4A, RARB, SHMT2, VAV2, CYP1A2, PTPN11, EDA2R, SP110, LARP4, SEC24D, PIGR, RUNX3, SIT1, PTP4A2, ITGBL1, KLF10, FADD, PIWIL2, USP34, TLR6, CCL5, NSFL1C, MICB, ZNF384, SUZ12, TGFB1, ZNF385D, HAT1, TNFAIP3, CD3E, CD47, HOXD12, SRP72, MAT1A, SERINC3, PSMB9, CRIM1, NCKAP1L, GRIN2D, RAX, THY1, PRKN, PYROXD1, FBN1, ERBIN, PAK2, PHB1, PYHIN1, SREK1IP1, HSPB6, H2BC15, SACS, F2RL1, MSL2, CALU, CAMKV, RPS6KA5, VPS50, ICOSLG, PHYHIP, GRIK3, PRLR, AGFG2, PDE6A, UBE2K, KLRK1, SPARC, GSG1, PXDN, SAMHD1, VN1R1, MAP3K7, ZNF440, MAPK9, IQSEC3, HAND1, LYZ, HACD3, SLC19A3, SVEP1, NR6A1, HSPD1, SLC28A1, DPF3, COPA, ART4, ERN1, MATR3, SLCO5A1, COL4A1, PIM2, CTLA4, ZNF154, SLC12A5, IL13, KCNA5, KCNN1, LRRFIP1, MRPS18B, HSP90AB1, CA8, PAK3, SERPING1, TAOK1, FBXO28, CDK1, WIPF2, TM9SF2, CD28, UTP14C, SLC24A2, EDN3, AR, PPP1R2, CDK6, TMED5, GRIN2B, MMP2, TXNL1, REEP2, PSME3, PITPNA, EZR, GDF11, MPL, HEYL, NOLC1, DIPK2B, PUM2, HNRNPF, EXOC5, SERPINH1, ITGAL, TRPV2, CCL1, UBE2N, ZNF391, HES2, SLC5A7, TFAP4, FOXL1, HLA-G, ZBTB40, KCND3, CTSS, UGT8, CMKLR1, RAB3D, PLA2G7, HSP90B1, SUPT16H, WASF2, PDPR, VAMP8, PLEKHO2, PAX3, PRX, MBD2, MAP7D1, TFAP2B, DYRK1A, NONO, IRF4, ITGA3, SIRPG, TXK, TRAP1, NDST3, TENT5C, GAB1, STARD8, OPRL1, LHFPL2, PTPRN2, G3BP1, TMED10, PLEKHA1, NUDT7, SIM2, PDIA6, RTF1, ACTN1, PEA15, BTNL3, SHC1, CYBB, THBS2, IRAK1, LPGAT1, PRKAR1A, ANGPT4, TRIM25, ADPRH, DNAJC9, CRISPLD2, SIX3, PSMC1, ZG16, TAB2, VCAM1, KCNMB1, EIF4E, RTN4, HSPA4, MAPK8, TRIM10, SPTLC1, GNB1, PPP1R16B, STX12, TUBGCP2
Column: oncotarget-08-9525-s002.xls-Sheet1-Unnamed_1
Caption: (including 190 inflammatory genes, 10 lncRNAs, and 735 mRNAs) and 5415 edges (Figure 1A, **Supplementary Table 1**)

Paper: PMC5354750
